Paper: PMC10788204
Source: Rummagene, which extracts columns of genes from supplementary tables. Genes are given as human symbols even where the study used another organism, and not in the table's order.

Column: mmc1.pdf-0-RBP_name
Genes (13): DDX1, CELF1, FTO, IMP3, IGF2BP2, ELAVL4, LSM14A, HNRNPA2B1, MSI2, HNRNPK, AKAP17A, HNRNPD, MSI1

Column: mmc1.pdf-0-RBP_name_1
Genes (13): RBFOX1, SRSF2, SRSF3, RBM4, NOVA2, RBFOX2, LIN28A, PABPC1, PTBP1, SRSF1, SRSF6, NOVA1, PNISR
